Gene lists read by software from the paper's tables and supplementary files (Rummagene). Names were converted to human gene symbols, whatever the organism studied; row order is not kept.

Genes (1756): AAAS, AAMP, AARS1, ABCD3, ABCE1, ABCF2, ABHD17C, ACAA1, ACAD9, ACADVL, ACAT1, ACIN1, ACLY, ACO1, ACO2, ACOT1, ACP1, ACSF2, ACSL3, ACSL4, ACTG1, ACTL6A, ACTN1, ACTN4, ACTR1A, ACTR2, ACTR3, ADAM10, ADAM15, ADAM17, ADAM9, ADAR, ADGRE5, ADGRG6, ADH5, ADK, ADPGK, ADRM1, ADSL, ADSS2, AFG2A, AFP, AGFG1, AGL, AGO2, AGPAT5, AGPS, AGRN, AHCY, AHCYL1, AHNAK, AHNAK2, AHSA1, AHSG, AIFM2, AIMP1, AIMP2, AIP, AK2, AK6, AKAP12, AKAP13, AKR1A1, AKR1B1, AKR7A2, ALAD, ALB, ALCAM, ALDH18A1, ALDH2, ALDH3A2, ALDH7A1, ALDH9A1, ALDOA, ALG3, AMFR, AMPD2, ANAPC2, ANAPC7, ANKHD1, ANKRD13A, ANLN, ANP32A, ANP32B, ANP32E, ANXA1, ANXA11, ANXA2, ANXA3, ANXA4, ANXA6, ANXA7, AP1G1, AP1S1, AP2A1, AP2A2, AP2B1, AP3B1, AP3D1, AP3M1, APEX1, API5, APLP2, APMAP, APOBEC3C, APOH, APP, ARCN1, AREG, ARF4, ARF5, ARF6, ARFGAP1, ARFGEF2, ARHGAP5, ARHGEF1, ARHGEF2, ARHGEF28, ARIH1, ARL6IP1, ARPC1B, ARPC2, ARPC3, ASMTL, ASNS, ASPH, ASPSCR1, ATG3, ATIC, ATL2, ATL3, ATP1A1, ATP1B1, ATP2A2, ATP2B4, ATP2C1, ATP6V0A1, ATP6V0D1, ATP6V1A, ATP6V1B2, ATP6V1C1, ATP6V1H, ATPAF1, ATXN10, AVEN, AXL, BABAM2, BAG2, BAG6, BANF1, BAZ1A, BCAM, BCAR1, BCCIP, BLVRA, BOLA3, BOP1, BPHL, BPNT1, BRAT1, BRCC3, BRIX1, BRK1, BSG, BUB3, BUD31, BYSL, BZW2, C1GALT1, C3, C8orf82, CACYBP, CAD, CALR, CAND1, CANX, CAP1, CAPN1, CAPN2, CAPNS1, CAPRIN1, CAPZA1, CAPZA2, CAPZB, CARM1, CARS1, CASP3, CAT, CAV2, CBFB, CBLL1, CBR1, CBR3, CBS, CBX3, CCAR1, CCAR2, CCDC47, CCDC9B, CCN1, CCN2, CCT2, CCT3, CCT4, CCT5, CCT6A, CCT7, CCT8, CD151, CD274, CD276, CD320, CD40, CD44, CD46, CD55, CD59, CD81, CDA, CDC123, CDC37, CDC40, CDC42, CDC50A, CDCP1, CDH1, CDH3, CDK11B, CDK2, CDK5RAP3, CDYL, CEBPZ, CELF1, CELF2, CEMIP, CEMIP2, CERT1, CFL1, CFL2, CHCHD1, CHCHD2, CHCHD3, CHCHD4, CHCHD5, CHEK2, CHERP, CHMP5, CHORDC1, CHST14, CHST3, CHURC1, CIAO1, CIAPIN1, CISD2, CKAP4, CKAP5, CKB, CLASP1, CLCC1, CLEC3B, CLIC1, CLIC3, CLIC4, CLIP1, CLPB, CLPTM1, CLTA, CLTB, CLTC, CLUH, CMAS, CMBL, CMC2, CMIP, CNBP, CNN2, CNN3, CNOT12, CNOT9, CNP, CNPY2, CNPY3, CNPY4, CNTNAP1, COA4, COA6, COA7, COG7, COLGALT1, COMMD9, COMT, COMTD1, COPA, COPB1, COPB2, COPG1, COPS4, COPS6, COQ8B, CORO1B, CORO1C, COX17, COX6B1, COXFA4, CPD, CPNE1, CPNE3, CPSF2, CPSF6, CPT1A, CPTP, CRABP2, CRELD1, CRELD2, CRIM1, CRIP1, CRKL, CRLF3, CRTAP, CRYZ, CS, CSDE1, CSE1L, CSNK1A1, CSNK2B, CSRP1, CSTF2, CSTF3, CTBP1, CTBP2, CTNNA1, CTNNAL1, CTNNB1, CTNND1, CTPS1, CTSA, CTSB, CTSD, CTSL, CTSZ, CTTN, CUL2, CUL3, CXADR, CYB5R1, CYB5R3, CYC1, CYRIB, CZIB, DAG1, DAP3, DARS1, DARS2, DAZAP1, DBN1, DBR1, DCAF13, DCAF8, DCBLD2, DCTD, DCTN1, DCUN1D1, DCXR, DDAH1, DDB1, DDOST, DDR1, DDT, DDX1, DDX17, DDX18, DDX21, DDX23, DDX27, DDX31, DDX39A, DDX39B, DDX3X, DDX42, DDX46, DDX5, DDX54, DDX6, DEK, DERA, DFFA, DHCR24, DHCR7, DHX15, DHX29, DHX30, DHX36, DHX9, DIAPH1, DIPK2A, DKC1, DKK1, DLAT, DLD, DNAAF5, DNAJA1, DNAJA2, DNAJB1, DNAJB11, DNAJB12, DNAJB14, DNAJB4, DNAJC10, DNAJC11, DNAJC7, DNM1L, DNM2, DNMBP, DNPEP, DOHH, DPM3, DPP3, DPP7, DPY19L1, DPYSL2, DPYSL3, DSC2, DSP, DST, DSTN, DTYMK, DUS2, DUSP23, DUT, DYNC1H1, DYNC1I2, DYNC1LI1, DYNLL1, ECH1, ECHS1, ECPAS, EDIL3, EEF1G, EEF2, EFEMP1, EFTUD2, EGFR, EGLN1, EHBP1L1, EHD4, EIF1, EIF1AX, EIF1AY, EIF2A, EIF2AK2, EIF2B1, EIF2B3, EIF2B5, EIF2S1, EIF2S2, EIF2S3, EIF3A, EIF3B, EIF3C, EIF3D, EIF3E, EIF3F, EIF3I, EIF3J, EIF3K, EIF3L, EIF3M, EIF4A1, EIF4E, EIF4G1, EIF5, EIF5A, EIF6, ELAC2, ELMO2, ELOB, ELOC, ELOF1, ELOVL1, ELP1, ELP2, EMC1, EMC4, EML4, EMP3, ENAH, ENDOD1, ENO1, ENO2, EOGT, EPCAM, EPHA2, EPHB4, EPHX1, EPRS1, EPS8L2, ERAP1, ERBB2, ERBIN, ERGIC1, ERGIC3, ERH, ERLEC1, ERLIN1, ERMP1, ERO1A, ERP44, ERRFI1, ESD, ESRP2, ESYT1, ESYT2, ETF1, ETFA, ETFB, ETHE1, EVPL, EXOSC1, EXOSC2, EXOSC6, EXOSC7, EXOSC8, EXOSC9, F11R, F2, F3, FABP5, FAF2, FAHD1, FAM114A2, FAM120A, FAM177A1, FAM20B, FAM234A, FAM3C, FAM91A1, FARSA, FARSB, FASN, FASTKD2, FASTKD4, FBLIM1, FDFT1, FDPS, FERMT2, FHL2, FKBP10, FKBP1A, FKBP2, FKBP4, FKBP5, FKBP9, FLII, FLNA, FLNB, FLNC, FLOT1, FN3KRP, FNDC3B, FSCN1, FTO, FTSJ3, FUBP1, FUBP3, FXR1, FXR2, FYCO1, G6PD, GAA, GABPA, GALNT1, GALNT2, GALNT3, GALNT7, GAN, GANAB, GAPDH, GAPVD1, GAR1, GARS1, GART, GATC, GBA1, GC, GCA, GCLC, GCN1, GDI1, GDI2, GEMIN4, GEMIN5, GET3, GFER, GFPT1, GIT2, GLG1, GLO1, GLOD4, GLRX3, GLRX5, GLS, GLTP, GLUD1, GM2A, GMPR2, GMPS, GNA13, GNAI1, GNAI2, GNAS, GNB1, GNB2, GNB4, GNL3, GNL3L, GNPNAT1, GNS, GOLGA2, GOLM1, GOLM2, GOLPH3, GORASP2, GOT1, GOT2, GPC1, GPD1L, GPD2, GPI, GPRC5A, GPS1, GPX4, GRB2, GRN, GRWD1, GSK3B, GSPT1, GSR, GSS, GSTM1, GSTM3, GSTO1, GSTP1, GSTZ1, GTF2I, GTF3C4, GTPBP4, GUK1, H6PD, HACL2, HADHA, HAT1, HAUS6, HBS1L, HCCS, HCFC1, HDAC1, HDAC2, HDGF, HEATR5A, HECTD1, HERC4, HEXB, HFE, HGFAC, HGH1, HGS, HINT1, HINT3, HK2, HLA-B, HLA-C, HMGB1, HMGB3, HMGCL, HMGCS1, HMMR, HMOX2, HNRNPA1, HNRNPA2B1, HNRNPA3, HNRNPAB, HNRNPC, HNRNPD, HNRNPDL, HNRNPF, HNRNPH1, HNRNPH2, HNRNPK, HNRNPL, HNRNPM, HNRNPR, HNRNPU, HNRNPUL1, HNRNPUL2, HPCAL1, HPRT1, HSD17B10, HSD17B12, HSD17B4, HSDL2, HSP90AA1, HSP90AB1, HSP90B1, HSPA14, HSPA4, HSPA4L, HSPA8, HSPA9, HSPD1, HSPH1, HTATIP2, HTRA1, HUWE1, HYOU1, IARS1, IARS2, ICAM1, IDE, IDH1, IDH2, IDH3A, IGF1R, IGF2, IGF2R, IGFBP2, IGFBP3, IGFBP4, IGFBP5, IL18, ILF2, ILF3, ILK, ILKAP, IMPDH2, INTS13, INTS2, INTS3, IPO4, IPO5, IPO7, IQGAP1, IRF2BPL, IRGQ, ISCU, ISG20L2, IST1, ITFG1, ITGA2, ITGA3, ITGA5, ITGA6, ITGAV, ITGB1, ITGB2, ITGB3, ITGB4, ITGB5, ITPR3, IVD, IVNS1ABP, JAG2, JMJD6, JPT2, JTB, JUP, KARS1, KCTD9, KDM1A, KHSRP, KIAA2013, KIF20A, KIF2C, KIF5B, KIFBP, KIRREL1, KLC1, KLHL11, KLK6, KPNA2, KPNA4, KPNA6, KPNB1, KRAS, KRI1, KRT2, KYAT3, KYNU, L2HGDH, LACTB2, LAMA5, LAMB3, LAMC1, LAMC2, LAMP1, LAMTOR2, LANCL1, LAP3, LARS1, LASP1, LDHA, LDHB, LDLR, LEMD2, LEMD3, LGALS1, LGALS3, LIMA1, LIN7C, LMAN2, LMAN2L, LMCD1, LMNA, LMNB1, LMO7, LNPEP, LONP1, LOXL2, LPCAT1, LPP, LRCH3, LRP1, LRPPRC, LRRC59, LSM4, LTA4H, LTBP4, LTBR, LTF, LUC7L2, LY6K, LYAR, LYPD3, LYPLA1, LYPLA2, M6PR, MACF1, MACROH2A1, MAK16, MAN2A1, MANF, MAP2K2, MAP4, MAP7D1, MAPK1, MAPKAPK5, MAPRE1, MARS1, MAT2A, MATR3, MBNL1, MBOAT7, MCAM, MCCC1, MCCC2, MCM2, MCM3, MCM4, MCM5, MCM6, MCM7, MCMBP, MDC1, MDH1, MDH2, ME1, MEAK7, MED30, MEGF9, MELTF, MEMO1, METAP1, METAP2, METTL1, MFGE8, MGAT2, MGLL, MGST1, MIA3, MICB, MIF, MINPP1, MIS12, MIX23, MLEC, MMAB, MMS19, MOB4, MOCOS, MPZL1, MRC2, MRI1, MRPL17, MRPL37, MRPL39, MRPL44, MRPL50, MRPL53, MRPS12, MRPS18B, MRPS5, MRPS6, MRPS7, MRPS9, MRTO4, MT1E, MT2A, MTAP, MTCH2, MTCL1, MTHFD1, MTHFD2, MTPAP, MTPN, MVD, MVP, MYADM, MYBBP1A, MYH10, MYH9, MYL6, MYO1B, MYO1C, MYO5A, MYOF, NAA15, NAA38, NAE1, NAGA, NAMPT, NANS, NAPA, NAPRT, NARS1, NASP, NAT10, NCAPD2, NCBP1, NCDN, NCEH1, NCOA5, NDRG1, NDRG3, NDUFA10, NDUFA8, NDUFAB1, NDUFAF8, NDUFB10, NDUFB7, NDUFS1, NDUFS2, NDUFS5, NDUFS8, NDUFV1, NECTIN2, NEDD4L, NEK7, NEK9, NELFCD, NEU1, NFIC, NFKB1, NFKB2, NFS1, NFXL1, NHERF1, NIBAN1, NIBAN2, NIP7, NIT2, NLN, NME2, NNMT, NOC2L, NOL11, NOMO1, NONO, NOP2, NOP56, NOP58, NPC1, NPC2, NPEPPS, NPM3, NPTN, NRDC, NRP1, NSA2, NSDHL, NSF, NSUN2, NT5DC1, NT5E, NTMT1, NTPCR, NUBP2, NUCLEOLIN, NUDCD1, NUDCD2, NUDT12, NUDT2, NUDT5, NUMA1, NUP155, NUP160, NUP188, NUP205, NUP37, NUP50, NUP85, NUP88, NUP93, NUTF2, OAT, OCIAD2, OGA, OGDH, OGFOD1, OGT, OLA1, OPA1, OSBP, OSBPL10, OSGEP, OSMR, OSTC, OTUB1, OTULIN, OVCA2, OXCT1, P2RX4, P3H1, P3H2, P4HA1, P4HA2, P4HB, PA2G4, PABPC1, PACSIN2, PACSIN3, PADI2, PAFAH1B1, PAFAH1B3, PAICS, PAIP1, PALLD, PAPOLA, PAPSS2, PARK7, PARP1, PAXBP1, PBXIP1, PC, PCBP1, PCBP2, PCBP3, PCCA, PCM1, PCMT1, PCNA, PCYOX1, PCYT1A, PDCD11, PDCD2L, PDCD6IP, PDCL3, PDE12, PDHA1, PDHB, PDIA3, PDIA4, PDIA5, PDLIM1, PDLIM2, PDLIM5, PDLIM7, PDS5A, PDXDC1, PDXK, PEG10, PELP1, PEPD, PFAS, PFKL, PFKP, PFN1, PGAM1, PGD, PGK1, PGLS, PGM1, PGM3, PHB1, PHF5A, PHGDH, PIGK, PIGT, PIGX, PIP4P1, PITPNA, PITRM1, PKM, PKN2, PLA2G2D, PLAA, PLAU, PLAUR, PLBD2, PLEC, PLIN3, PLOD2, PLOD3, PLPP1, PLPP3, PLS1, PLS3, PLXNA1, PLXNB2, PM20D2, PML, PMPCA, PMPCB, PNP, PNPT1, PODXL, POFUT1, POFUT2, POGLUT3, POLD1, POLR1D, POLR1G, POLR2A, POLR2H, PON2, POP1, POP5, POR, PPA1, PPA2, PPAT, PPIA, PPIB, PPIF, PPIG, PPIL1, PPM1G, PPME1, PPOX, PPP1CA, PPP1CB, PPP2CB, PPP2R1A, PPP2R1B, PPP2R5D, PPP2R5E, PPP4R1, PPP4R2, PPP5C, PPP6C, PPP6R3, PPT1, PPWD1, PRC1, PRDX1, PRDX4, PRDX5, PRDX6, PREP, PRKAB2, PRKACA, PRKAR2A, PRKCA, PRKCSH, PRKDC, PRKRA, PRMT1, PRMT3, PRMT5, PRNP, PRPF19, PRPF38A, PRPF4, PRPF8, PRPS1, PRPS2, PRPSAP1, PRR11, PRSS23, PRSS3, PSAP, PSAT1, PSMA1, PSMA4, PSMA6, PSMA7, PSMB1, PSMB2, PSMB3, PSMB5, PSMB6, PSMC1, PSMC2, PSMC3, PSMC4, PSMC5, PSMC6, PSMD1, PSMD11, PSMD12, PSMD13, PSMD2, PSMD4, PSMD5, PSMD6, PSMD9, PSME1, PSME3, PSME4, PSMG2, PSPC1, PTGES, PTGES3, PTGFRN, PTK7, PTPN1, PTPN12, PTPN2, PTPRF, PXN, PYCR1, PYCR2, PYCR3, PYGB, PZP, QARS1, QNG1, QSOX1, QSOX2, QTRT1, RAB12, RAB21, RAB2B, RAB31, RAB32, RAB34, RAB35, RAB3B, RAB3GAP1, RAB3GAP2, RABGAP1, RABGGTA, RAC1, RACK1, RAD1, RAE1, RALGAPA1, RAN, RANBP1, RANBP2, RANBP6, RANBP9, RANGAP1, RARS1, RAVER1, RBBP4, RBBP9, RBM22, RBM26, RBM28, RBM39, RBM4, RBMS1, RBMS2, RCC2, RCE1, RDH11, RDH14, RECQL, REEP5, RELA, RETSAT, RFC2, RFC3, RFC5, RHOA, RHOC, RHOF, RHOG, RIC8A, RIMOC1, RNASE4, RNASEH2A, RNF114, RNF126, RNF14, RNF213, RNH1, RNMT, RNPEP, ROMO1, ROR1, RPA1, RPA2, RPL10, RPL10A, RPL11, RPL12, RPL13A, RPL14, RPL17, RPL18, RPL18A, RPL24, RPL27A, RPL28, RPL3, RPL30, RPL32, RPL34, RPL36, RPL36AL, RPL37A, RPL4, RPL5, RPL7, RPL7A, RPL8, RPL9, RPLP0, RPN1, RPN2, RPS11, RPS12, RPS16, RPS17, RPS2, RPS21, RPS26, RPS27, RPS27A, RPS28, RPS29, RPS3, RPS3A, RPS4X, RPS4Y1, RPS5, RPS6, RPS6KA1, RPS6KA4, RPS8, RPSA, RRBP1, RRM1, RRM2, RRP12, RRP1B, RSL1D1, RTCA, RTCB, RTN4, RUFY1, RUVBL1, RUVBL2, S100A11, SAAL1, SACK1A, SACM1L, SAE1, SAFB, SAMM50, SAP18, SAR1A, SARAF, SARS1, SART3, SCARB2, SCCPDH, SCEL, SCFD1, SCP2, SCRN1, SCRN2, SCYL2, SDF2L1, SDHA, SDHB, SDHC, SEC13, SEC16A, SEC23A, SEC23B, SEC23IP, SEC24C, SEC31A, SEC62, SEC63, SELENOF, SEMA4B, SEMA7A, SEPTIN10, SEPTIN2, SEPTIN7, SEPTIN9, SERBP1, SERINC3, SERPINB6, SERPINB9, SERPINF2, SF1, SF3A1, SF3A3, SF3B1, SF3B3, SF3B5, SFN, SFPQ, SFRP1, SGTA, SH3GLB2, SHC1, SHCBP1, SHMT1, SHMT2, SIRT1, SKP1, SLC1A5, SLC25A1, SLC25A13, SLC25A22, SLC25A24, SLC25A5, SLC25A6, SLC30A1, SLC33A1, SLC35B2, SLC35F6, SLC39A14, SLC39A6, SLC3A2, SLC44A1, SLC4A1AP, SLC5A3, SLC7A1, SLIRP, SMAD2, SMAP1, SMARCA5, SMARCAD1, SMARCC2, SMPD4, SMS, SMU1, SND1, SNRNP200, SNRNP40, SNRNP70, SNRPB, SNRPC, SNRPD2, SNRPD3, SNTB2, SNU13, SNX1, SNX6, SNX9, SOD1, SORD, SORT1, SPAG5, SPATS2L, SPINT1, SPINT2, SPR, SPRYD7, SPTAN1, SPTBN1, SPTLC1, SPTLC2, SQOR, SQSTM1, SRGAP1, SRI, SRM, SRP19, SRP54, SRP68, SRP72, SRP9, SRPK1, SRPRB, SRRM2, SRRT, SRSF1, SRSF3, SRSF9, SRXN1, SSB, SSRP1, STAG2, STAT1, STAT3, STAU1, STIP1, STK24, STK26, STOML2, STRAP, STRN3, STT3A, SUCLA2, SUGP2, SUGT1, SUMF2, SUN1, SUPT16H, SUPV3L1, SURF4, SUSD2, SYMPK, SYNCRIP, SYNGR2, TACC3, TACSTD2, TAF6, TAGLN, TAGLN2, TALDO1, TAP2, TAPBP, TARDBP, TARS1, TATDN1, TBC1D13, TBCA, TBCC, TBCD, TBCE, TBL1XR1, TBL2, TBP, TCEA1, TCF25, TCP1, TES, TEX264, TF, TFPI, TFPI2, TFRC, TGFBI, TGM2, THEM6, THOC1, THOC6, THOP1, TIMCC, TIMM10, TIMM10B, TIMM13, TIMM17A, TIMM22, TIMM8A, TIMM8B, TIMM9, TIMP2, TIMP3, TINAGL1, TIPRL, TK1, TKFC, TKT, TLN1, TM9SF2, TM9SF3, TM9SF4, TMED1, TMED3, TMED5, TMED7, TMED9, TMEM106B, TMEM209, TMEM214, TMEM259, TMEM87A, TMOD3, TMX1, TMX2, TNC, TNFRSF10A, TNFRSF10B, TNFRSF10D, TNPO1, TNPO3, TOMM70, TOP1, TOR1A, TOR1AIP1, TOR1AIP2, TOR4A, TP53, TPI1, TPM4, TPMT, TPR, TPT1, TRAF2, TRAP1, TRAPPC6B, TRIAP1, TRIM11, TRIM16, TRIM25, TRIM28, TRIM32, TRIM47, TRIP13, TRIP6, TRMT10C, TRMT112, TRMT1L, TRMT2A, TRMT61A, TRUB1, TSFM, TSLIG3A, TSLIG3B, TSN, TSPAN1, TSPAN13, TSPAN6, TSPO, TSR1, TST, TSTD1, TTC1, TTC27, TTLL12, TUBA1C, TUBA4A, TUBB4B, TUBB6, TUBGCP2, TUFM, TWF1, TWF2, TXN, TXNDC17, TXNDC5, TXNDC9, TXNRD1, TXNRD2, TYMP, TYMS, U2AF1, U2AF2, UAP1, UBA1, UBA2, UBA3, UBA52, UBA6, UBE2K, UBE2L3, UBE2L6, UBE2M, UBE2N, UBE2O, UBE2Z, UBE3A, UBE4A, UBL5, UBR4, UBR7, UCHL1, UCHL3, UFD1, UGDH, UGGT1, UGP2, UMPS, UNC45A, UPF1, UPP1, UQCRC1, UQCRC2, UQCRH, UROD, USP10, USP14, USP15, USP16, USP7, UTP4, VAPA, VARS1, VARS2, VAT1, VBP1, VCL, VCP, VCPIP1, VDAC1, VDAC2, VDAC3, VIM, VIRMA, VKORC1, VKORC1L1, VPS28, VPS29, VPS35, VPS51, WAC, WARS1, WASHC5, WDHD1, WDR1, WDR11, WDR12, WDR18, WDR20, WDR36, WDR5, WDR55, WDR70, WDR74, WDR77, WDR82, WLS, XPO1, XPO5, XPO7, XRCC5, YARS1, YARS2, YIPF4, YWHAE, YWHAG, YWHAH, YWHAQ, YWHAZ, ZBTB25, ZC3H14, ZC3HAV1, ZC3HC1, ZFR, ZFYVE16, ZNF185, ZNF207, ZNF428, ZNF706, ZNRD2, ZRANB2, ZW10, ZYX
Column: pr5c00339_si_002.xlsx-Supplemental_Table_S4-Unnamed_3; pr5c00339_si_002.xlsx-Supplemental_Table_S6-Unnamed_3

Genes (35): AARS1, DARS1, DARS2, EEF2, EIF2S2, EIF4G1, EIF5, EIF5A, EIF6, EPRS1, FARSA, GARS1, IARS2, LARS1, MRPL17, MRPL50, MRPS6, MRPS7, RBM4, RPL12, RPL13A, RPL18A, RPL3, RPL37A, RPL7A, RPLP0, RPS11, RPS12, RPS27A, RPS29, TCF25, TSFM, TUFM, VARS1, YARS2
Column: pr5c00339_si_002.xlsx-Supplemental_Table_S9-Unnamed_1

Paper: PMC12418490
